Paper: PMC9144978
Gene lists read by software from the paper's tables and supplementary files (Rummagene). Names were converted to human gene symbols, whatever the organism studied; row order is not kept.

Column: jcm-11-02913.nxml--CD
Caption: was the only CD that correlated significantly with OS (p = 0.04); HR 0.979 (**Table 5**)  Correlation between overall survival hazard ratio and CD expression levels as continuous variablesCD24CD19CD117CD56CD45
Genes (5): CD19, NCAM1, PTPRC, KIT, CD24
